Gene lists read by software from the paper's tables and supplementary files (Rummagene). Names were converted to human gene symbols, whatever the organism studied; row order is not kept.

Genes (8): MUC1, MUC12, MUC13, MUC15, MUC17, MUC2, MUC4, MUC5B
Column: ijms-25-01858.nxml-Table_2-Mucin

Paper: PMC10855303
